Gene lists read by software from the paper's tables and supplementary files (Rummagene). Names were converted to human gene symbols, whatever the organism studied; row order is not kept.

Genes (103): MNAT1, ERCC2, ERCC3, BDP1, POLR2D, TAF1A, POLR2B, TAF4, POLR3A, POLR3H, TBP, GTF2H3, TAF10, MED6, TAF9, TAF1, POLR2L, UBTF, POLR2K, TAF15, POLR3C, SNAPC1, POLR2F, POLR1G, POLR3K, MED8, POLR1C, GTF3A, TAF12, MED14, MED25, TAF6, GTF2F1, TAF2, TAF9B, TAF7L, MED7, GTF2F2, TAF11, TAF7, CDK8, POLR2C, POLR2G, RRN3, GTF2B, TAF4B, TAF13, MED17, TAF8, GTF3C2, TAF3, CCNH, TAF5, TAF6L, GTF3C3, POLR1D, GTF2E2, MED11, POLR1F, MED19, POLR3F, GTF2H5, MED15, MED18, SNAPC4, POLR1A, MED16, MED22, SNAPC3, POLR1E, POLR2H, POLR3G, GTF2A1, MED13, POLR2A, MED1, POLR3D, POLR2J, TAF1D, POLR2E, MED12, GTF3C5, GTF2A2, GTF2H4, GTF3C1, TAF1B, GTF2E1, TAF1C, MED21, DRAP1, TAF1L, DR1, POLR1B, BRF1, GTF2H2, SNAPC2, GTF3C4, GTF2H1, MED4, MED10, CDK7, POLR2I, CCNC
Column: 1476-4598-7-52-S1.xls-GTA-LONG-REDUCED-GENOMICS_AND_TRANSCRIPTOMICS_OF_HUMAN_GTA
Caption: Transcription Apparatus (GTA): GTA proteins constitute the PreInitiation Complex (PIC) and guide its assembly [**1**]  Additional file 1Genomics and Transcriptomics of Human GTA  Click here for file

Genes (66): GTF2H2, GTF3C4, TAF9B, POLR2I, POLR3G, POLR1B, POLR3H, GTF2A1, RPA1, POLR2E, GTF3C5, TAF7L, POLR2B, TAF1L, TAF10, MED19, SNAPC1, SNAPC4, TAF13, POLR2C, GTF2A2, POLR2H, POLR2J, GTF3C1, GTF3A, ERCC3, POLR3F, GTF2F2, TAF9, TAF4, SNAPC3, TAF1D, GTF3C3, RBP4, POLR3K, TBP, TAF7, TAF3, TAF12, POLR1E, BRF1, GTF2F1, TAF6, UBTF, POLR3A, POLR3D, GTF2E2, ERCC2, POLR1D, TAF5, TAF4B, POLR2A, POLR3C, POLR2K, TAF11, CDK7, GTF2E1, TAF6L, MED6, GTF2H5, POLR2F, GTF3C2, TAF15, POLR2G, RRN3, SNAPC2
Column: 1476-4598-7-52-S1.xls-GTA-LONG-REDUCED-Unnamed_1
Caption: Transcription Apparatus (GTA): GTA proteins constitute the PreInitiation Complex (PIC) and guide its assembly [**1**]  Additional file 1Genomics and Transcriptomics of Human GTA  Click here for file

Paper: PMC2443168
